Gene lists read by software from the paper's tables and supplementary files (Rummagene). Names were converted to human gene symbols, whatever the organism studied; row order is not kept.

Genes (7): CXCL8, DUSP1, H3-3A, IL1B, OAZ1, S100P, SAT1
Column: 13005_2015_Article_63.pdf-10-Biomarker

Paper: PMC4396078
